Paper: PMC6565562
Source: Rummagene, which extracts columns of genes from supplementary tables. Genes are given as human symbols even where the study used another organism, and not in the table's order.

Column: MGG3-7-e688-s001.docx-6-CADD_annotation
Caption: most significant non‐HLA SNPs identified from genome‐wide association studies of celiac disease (Supplemental Table **S1**)  Click here for additional data file
Genes (7): ARHGAP31, BLTP1, MMEL1, NRF1, ETS1, PTPN2, PUS10
